Gene lists read by software from the paper's tables and supplementary files (Rummagene). Names were converted to human gene symbols, whatever the organism studied; row order is not kept.

Genes (5): GAPDH, IL17A, IL1B, IL6, TRPA1
Column: OMCL2018-5179468.nxml--Gene
Caption: SYBR Green Master Mix (04707516001; Roche). All details about the primers are presented in **Table 1**  Primers for quantitative polymerase chain reactionTRPA1IL-1βIL-6IL-17TNF-αGAPDH

Paper: PMC5850896
